Gene lists read by software from the paper's tables and supplementary files (Rummagene). Names were converted to human gene symbols, whatever the organism studied; row order is not kept.

Genes (61): HSD3B2, B2M, CACNA1D, ARG2, HOPX, MC3R, HSD3B1, IFNG, KL, LTF, CCL21, ADRA2B, MMP9, IFNA2, INS, OXTR, UTS2R, ADRB1, LAMC2, PPBP, HAVCR1, SSTR4, BMP2, JUN, SCN10A, AQP1, SLC4A1, PON1, HP, NPBWR1, FN1, CLC, CYP1B1, GAL, CDO1, P2RX6, GPER1, APLNR, ATP2B2, F5, IL4R, APOB, FOXE3, CXCL8, PDGFRA, OR10A4, GPR101, GSTT1, PSEN2, ITGAM, IGFBP3, MMP1, RETN, SLPI, HGF, ARG1, SHBG, KCNA5, SLC6A19, F2, MAS1
Column: 41598_2020_Article_63040.nxml--Gene
Caption: We identified 1**3**  Shared genes between the thyroid dysfunction and hypertensive phenotype groupsADRA2BADRB1APLNRAPOBAQP1ARG1ARG2ATP2B2B2MBMP2BTF3P11CACNA1DCCL21CDO1CLCCXCL8CYP1B1F2F5FN1FOXE3GALGPER1GPR101GSTT1HAVCR1HGFHOPXHPHSD3B1HSD3B2IFNA2IFNGIGFBP3IL4RINSITGAMJUNKCNA5KLLAMC2LTFMAS1MC3RMMP1MMP9NPBWR1OR10A4OXTRP2RX6PDGFRAPON1PPBPPSEN2RETNSCN10ASHBGSLC4A1SLC6A19SLPISSTR4UTS2R

Paper: PMC7160149
